Paper: PMC7338759
Gene lists read by software from the paper's tables and supplementary files (Rummagene). Names were converted to human gene symbols, whatever the organism studied; row order is not kept.

Column: Table_5.XLSX-last-Unnamed_3
Caption: expressed mRNAs were identified by the integration of chromosome interaction and distance (See methods, **Table S5**)  Click here for additional data file
Genes (115): RNF103-CHMP3, TSNARE1, UFSP1, CEP19, BHLHE40, CFD, H2AC6, MADCAM1, PARP10, HPDL, RNF112, KCTD18, UBC, NPR3, KLF14, GZMM, CERS1, DBR1, TMEM217, SLC2A1, MTMR3, DENND6B, MMP14, H2AC8, CCM2L, DDX49, H3C12, BACH1, H1-4, ADAMTS2, ANXA10, EID2B, H4C12, CLDN6, OR2B6, H4C5, KLLN, INSIG2, SNAI1, H4C9, PPFIA4, SKIDA1, PNP, GPR3, ILF2, VPS13C, ARC, CLDN9, H2BC9, PLK3, H2BC17, ADGRG3, NKAIN1, H2AC12, ALPG, MXD3, CFAP20, H3C10, ZNF280D, ALPP, ZNF200, H2AC11, SESTD1, S100A13, RYR2, DTWD1, CDIP1, H2BC12, H2AC14, HKDC1, CLCA2, GZF1, KCNJ2, ZNF250, AGBL3, NUDT16L1, ALDH3A1, UPK2, TM4SF19, IL1R1, LY6E, BTG2, SLC9A1, ADGRG1, UROD, PIM1, MEIS3, GREP1, KIAA1614, H3C8, H2AC13, ABCG4, FGFR4, MOB3A, ARID3A, ANKLE1, EID2, TINAGL1, OLR1, IL1A, HNF4A, H2AC17, VGF, CD14, KMO, TENT5B, HIVEP2, SERPINE1, KLHDC7A, TMEM17, H3C6, H4C3, H2BC11, SPOCD1, CCN5

Column: Table_1.XLSX-Enhancer-Unnamed_7
Caption: by obtaining raw data from GEO and NRSA, which were used to identify enhancers (**Table S1**)  Click here for additional data file
Genes (235): FBXL4, NCOA1, TTC32, SEPTIN7, NPPB, TBC1D12, CTSG, NPAP1, FRRS1, EXOC6, GYPA, ACTN2, MAPK10, TMX4, ZNF337, PDHB, ITPRID2, MAST2, SPPL3, CTNNB1, PTGDR, FSTL4, GYPC, DUSP26, EIF4B, OLA1, TCEAL6, FAM163B, RANGAP1, CYCS, SNX9, SLC5A8, MBTPS2, VAMP7, IPO7, KLHL7, LITAF, STARD3NL, SELENOP, BHLHE40, RPH3A, SGF29, MTRFR, YWHAB, NBPF11, TUBGCP5, SOCS5, SEPTIN9, SALL4, RASGEF1B, WNT7B, KBTBD12, CNOT10, IRF2BPL, ODAD2, COP1, TMCO1, SV2C, IL21, SRI, GK, EHF, SLC27A2, EPHB4, EP300, CYTH4, BAZ2B, VBP1, TMEM163, ASAP2, SLC22A16, ERI3, DNAJA4, JAG1, HEPHL1, ENTREP1, EIF3M, TINAGL1, PIM1, KDM4C, IDH3B, ST6GAL1, PDHA1, PITX1, NF1, ATXN7L1, GLDC, S100A2, TCF7L1, KIF20B, PDCD6IP, EEIG2, TMPRSS2, PPM1B, RIPOR3, THUMPD3, DAD1, KDM8, SMAD4, ZNF343, CLTCL1, RPS10-NUDT3, MAP7D3, GPATCH8, COX20, NMI, GABPB1, TSKU, C1GALT1, STT3B, IFFO2, KIF5C, ZBTB41, ZHX2, ILRUN, KLF15, EEF2K, PTMA, CMC1, PTPRA, KIF16B, HTR1D, PRR14, KLHL31, GTPBP4, LPGAT1, SESN3, MTMR12, MRPS14, FUBP3, CCDC66, PHACTR4, EPHB2, PLA2G2C, APBB1IP, KCNG1, CIITA, ACBD6, RBL2, TCN1, PPIE, THBS2, DNAAF2, COMP, POLG, SIL1, ILDR1, FSIP2, MAPK13, EGFR, CCSAP, RXRA, CMIP, ZNF281, DIO3, MYO1E, IGSF23, NKIRAS2, DHRS2, FOXQ1, CTR9, METTL22, DST, EDAR, DRGX, SAMD4A, FERMT1, PIK3R3, ACTR6, SEMA4B, ARFGEF2, ZNF709, OSBPL9, OTUD7B, SPAST, DLGAP4, GPC1, VAMP4, GNL3L, ARL14EP, PARP14, CHD9, ITPR2, TUBA3C, NRG4, IL6ST, PSG2, THADA, H6PD, KLF14, BUB1B, PPP1R9A, WDR48, LRRC7, DENND6A, STAB2, SOX1, ZSWIM5, PGRMC1, LCMT1, KRT1, THEM4, TNRC6C, LDAH, RHEB, PIK3C2A, DGKG, GRIK3, CYP3A4, SLC9A1, CDH20, ADAR, LARS2, COPS8, SLC22A15, NOTO, C11orf58, TEX15, BICRAL, ADI1, ROCK2, TAX1BP1, CCDC88A, HMGB2, CRACR2A, IL1R1, IER5, PITPNM2, WWOX, COL3A1, METTL9, PATE1, PDZD8, ZNF678, M6PR

Column: Table_1.XLSX-Enhancer-Unnamed_12
Caption: by obtaining raw data from GEO and NRSA, which were used to identify enhancers (**Table S1**)  Click here for additional data file
Genes (695): SVBP, KLK3, ATG10, ZSWIM4, GKN1, AKAP5, PRR14, TCF12, RPS20, SLC4A9, SPATS2L, SPAST, TTC32, ADRA2A, FOXL2, SV2C, ANKRD55, PRPS2, HACE1, NAP1L1, EPHB4, STK38, SLC2A10, FAHD2B, TMEM144, SAMD4A, C11orf58, CCDC91, MAST2, ATXN7L1, EPHB2, ARL4A, SMIM19, TPGS1, ASGR2, COX20, ATP9B, TNFRSF21, YTHDC2, IGF1R, ACTC1, MRPL22, ARID1B, ODF2L, COP1, NXPH4, SRI, CLEC18B, FOXQ1, GSE1, FOXD3, ATF7IP2, VBP1, PTMA, RHBDD1, RBMX, TMEM163, LRRC66, MAP7D3, ZHX2, ARHGEF28, DMAP1, METTL9, HSPA4, B4GALT7, DDTL, ZSCAN16, EIF1AX, CYLD, PDZD8, LRRC7, DHRS4, FIGN, TUBA3C, HBS1L, RASGEF1B, FSIP2, BIN1, RHEB, SESN3, LPAR3, PTPRQ, USP34, CTR9, KLHL31, PLEKHG1, CLTCL1, ZNF337, ACTN2, M6PR, HS3ST3B1, CAMK2N1, SEPTIN9, DEGS1, FUBP3, SPTSSA, ITPRID2, FBRSL1, ITPRIPL2, PRDM5, ABCD2, RPRML, TEAD1, HEMK1, BHLHE40, ADI1, THUMPD3, PITPNM2, FOXA2, RBFOX2, KDM8, CAMK2N2, KCNH7, PEX3, CCNA1, IPO7, USPL1, BAZ2B, ILRUN, TOMM20, ARL14EP, ACO1, DHRS2, SIL1, CHD9, GNL3L, TCEAL6, CCNT2, STEAP3, THADA, PSD3, KCNMB3, GRIK3, RPAP3, RNF17, EHBP1, POLR1B, B3GALT1, E2F3, BCL7B, MBTPS2, BZW2, SYN3, F3, TEX15, ST6GAL1, PALM2AKAP2, IQCF1, MBTD1, JCAD, ADAMTSL4, CCDC148, NPPB, BRD3OS, TAF1D, PTS, ABHD10, INPP5J, EXOC6B, PDHX, C1GALT1, POTEA, KCNJ2, AKIRIN1, METRNL, DENND6A, CABYR, MYO1E, RBX1, LPGAT1, HEPHL1, CAST, EHF, PDHA1, GLRX3, THBS2, CCM2, CERS3, AKAP1, EIF3E, PIM1, DHRS7, TUBGCP5, CHST15, DAPK2, ZCCHC18, ATIC, MVB12B, NRG4, HOXC13, GYPC, RAD51AP2, HMGB2, LIMD2, SYPL1, COPS8, TIMCC, ADAR, TOB1, NMI, GLDC, GCM1, KLHL7, GPR157, RPL34, COL22A1, RBL2, LMBR1, RAB10, KLF14, FTO, DST, PHLDA1, EEIG2, COL3A1, NKD1, MRTFB, DDX39A, MFAP1, FBXL4, KLLN, DEPP1, SAMD5, MAN2A1, CMC1, NR2E1, ENOX2, AKT1, ACTR6, WNT7B, IBSP, ZNF654, KY, GK, ERI3, SALL4, IGSF23, MED15, ZNF514, NFKB1, WDR48, CDH20, BPIFA2, ACAP2, POLG, ITPR2, CYP3A4, GTPBP4, SYNM, TCN1, STT3B, SEMA4F, GALNT2, CCDC88A, ABCD3, H6PD, DSE, TPBG, ZNF678, TLCD5, PCIF1, GPC1, ORMDL1, TBX18, KIF20B, UTRN, CCSAP, SEMA4B, ATM, RANGAP1, PTPN18, TMEM170B, PIK3R3, SLC9A1, RPS6KC1, DIS3L2, RPP30, EXOC6, MLPH, MIPEP, MFSD6, METTL22, UQCRFS1, SLC7A11, NBPF11, VAMP4, FOXB2, MAT2A, IDH3A, CARHSP1, ZMYM5, DYTN, ZNF37A, BROX, KCNK12, PTGDR, FGF23, KCNJ6, KDM4C, PRIM2, DPYSL2, ARFGEF2, THEM4, APH1B, LRRTM2, BMP4, UTP6, LHX5, BRD1, SLC22A12, PGRMC1, DNAAF2, CBR1, ARID5A, SOCS5, EIF3M, SRD5A3, ZFP62, SKOR1, PATE1, LAMP2, RNF112, IRF2BPL, CHST10, YEATS4, BAG4, ALPK1, IL1R1, G2E3, TRPS1, SULF2, MEGF9, TAS1R2, SMIM15, KBTBD12, PKDCC, LY6D, SAMD9L, BTBD17, ABCA10, ST8SIA2, PTPRA, TBC1D30, MKLN1, OR9Q1, SLC6A14, SP100, DENND4C, EXD1, ZCCHC10, TRA2B, KLF7, STK38L, SPPL3, OLA1, HNRNPD, NOPCHAP1, TMEM229A, RASEF, ABCC4, ACBD6, ADGRB2, SAMD9, SLC5A7, EP400, DGKG, TRAPPC13, FGGY, BTC, RSPH9, EEF2K, HS3ST3A1, TUBD1, GABPB1, SELENOP, STX4, STAG1, OSBPL9, NOP58, CHMP7, TMX4, ROCK2, ZBTB43, PPIE, DEFB134, RBM18, SMAD4, SCG2, ST8SIA1, TCF7L1, TERT, POLR3A, DNAL1, GPAT2, RBM20, TBC1D12, TMEM263, NF1, BUB1B, DIO3, CSNK1G3, PLA2G4F, PDHB, RD3, ZFP36L2, CXXC4, ABCA12, POMGNT1, PPP6C, STAB2, MYEOV, ZNF709, ARL17A, CCDC66, LDAH, EID2, KCNG1, PRPS1, ZNF92, SYK, KRTAP26-1, PHF14, BLTP1, C1QTNF9B, MRAP, XKR5, FAM151A, GALR1, SFT2D1, ASAP2, CTSG, DAD1, STRA8, PRDM1, ZSWIM5, TMEM26, ADAMTS2, SKIL, MYF5, PPP2R3C, GSTM1, CNOT10, ISG20, MTRFR, CFTR, SDE2, TMEM272, PCP4L1, KRTAP4-11, IRAK1BP1, RIPK1, RAB1A, CFAP20, CIITA, MAPK10, GYPA, CCNT1, POMZP3, LYPLAL1, ROPN1, PAX2, OTUD7B, ZBTB41, SPATA31H1, PNOC, NCOA1, ARHGAP26, CIAPIN1, FSTL4, FRY, KIF5B, CYSLTR2, IDH3B, PJA1, GRK7, GBP6, SGF29, DTNA, KRT1, KLHDC10, IER5, PITX1, CHAC2, SOX1, TAX1BP1, ZNF23, TRMT11, PTCD2, POLR1D, CTNNB1, SLC22A16, MRPS14, ENTREP1, RXRA, STMN2, LRRFIP2, WNT2B, BTBD9, NCF1, SOST, KIF16B, PXDC1, NFATC2, CRACR2A, CYLC2, CYTH4, ACSM6, EDAR, ARHGEF11, PSG2, ELOVL3, SIX6, IFFO2, RIPOR3, HPSE2, RPS6KA1, ODAD2, VAMP7, FCGBP, ACTR5, HIPK1, ARMC9, SNX9, ADD2, PARK7, FAM163B, SKIDA1, SUMO2, IL3, TMED5, RIPK3, EGFR, HSD17B6, NANP, CEP152, NDUFA10, KIF5C, NDUFS4, MN1, ADGRD2, ILDR1, CWF19L2, DLX5, FOXJ3, IRF2BP2, BICRAL, WTAP, GEMIN2, STARD3NL, EP300, KIAA0825, ST20-MTHFS, MTMR12, USP11, PTGFRN, KLF4, PPM1B, ZDHHC21, MEF2C, CYSTM1, LAPTM4A, DLGAP4, PDE8B, STPG2, AKR1C3, MAPK13, TOE1, PDCD6IP, CYP7B1, TMCO1, DRGX, MTF2, ZFAND5, SF3B3, PDCL2, NKIRAS2, CPQ, SEPTIN7, SLC5A8, IL21, SCAF8, EXD2, GPATCH8, MAB21L2, TMEM37, GSC, CMIP, CYCS, EIF4B, PHACTR4, AHCTF1, LARS2, MIA2, ZNF706, ACY3, JAG1, ACBD3, PRKAR1A, ZNF783, SLC22A15, PLA2G2C, IBTK, HTR1D, PIGK, SH3PXD2B, HTR1E, HK2, C1orf174, MRGPRF, DDX60, FRRS1, TSKU, ADAM32, CEP95, PATZ1, PARP14, PTPN3, NOTO, SEPTIN11, TNRC6C, TINAGL1, NAXD, CA2, XAF1, ZNF343, CNR1, TEX35, RPH3A, IFI6, MCL1, ABT1, COMP, CHRNB4, CFAP119, IL6ST, USP13, RPS10-NUDT3, WWOX, LITAF, DGKZ, MFSD8, CSN1S1, PIK3C2A, GPC6, FSAF1, CENPU, TMEM219, DUSP26, ASB2, REL, PRRC1, ATP10B, HFM1, NDRG2, TMPRSS2, SEMA4G, AQP12B, NODAL, SCGB3A1, MTRF1, AGFG2, SYT7, NPAP1, CAND1, MUC12, GDNF, GORASP1, PLPP4, APBB1IP, SH3BGRL2, LNPEP, MYT1, TAF1B, NRCAM, PYGO1, ZNF281, FERMT1, CCDC82, DPF3, YWHAB, LYZ, S100A2, SLC25A33, SLC27A2, LCMT1, SNF8, SCAF11, CYP1B1, CEBPA, TNFAIP3, KLF15, PPP1R9A, COLQ, DNAJA4, PRPF38B
